Gene lists read by software from the paper's tables and supplementary files (Rummagene). Names were converted to human gene symbols, whatever the organism studied; row order is not kept.

Genes (8): SLC1A1, SLC2A5, SI, SLC2A2, SLC1A4, SLC15A1, ANPEP, SLC15A2
Column: main.nxml--Gene

Paper: PMC10698011
